Paper: PMC13558680
Gene lists read by software from the paper's tables and supplementary files (Rummagene). Names were converted to human gene symbols, whatever the organism studied; row order is not kept.

Column: v1.xml-Table_1-Sequence_5_to_3
Genes (5): GAPDH IL10 IL13 IL17A IL4
